Source: Rummagene, which extracts columns of genes from supplementary tables. Genes are given as human symbols even where the study used another organism, and not in the table's order.

Genes (296): AADAT, ABCD3, ABHD10, ABHD11, ACAD11, ACAD9, ACADM, ACADS, ACCS, ACO2, ACOT2, ACP6, ACSF3, ACSM1, ACSM3, ADCK1, ADCK2, ADCY10, ADHFE1, AGK, AGPAT5, AGXT, AKAP10, ALDH1L2, ALDH7A1, ALDH9A1, ALKBH1, AMT, ANGEL2, ARMC10, ATAD3B, ATP23, ATP5IF1, ATP5MC2, ATP5MC3, ATP5MJ, ATPAF2, BAK1, BCKDHA, BCL2L13, BCL2L2, BCO2, BID, BOK, BPHL, C8orf82, CARS2, CASP9, CAT, CBR3, CCDC90B, CEP89, CHDH, CKMT1A, CLPP, CMC1, COA1, COA6, COASY, COQ5, COQ6, COQ7, COX14, COX16, COX19, COX6B1, COX7A2L, COX8A, CPOX, CPT1B, CPT1C, CROT, CRYZ, D2HGDH, DCAKD, DCXR, DHODH, DHRS1, DHRS4, DMPK, DNA2, DNAJC11, DNAJC15, DNLZ, EARS2, ECHDC3, ECI1, EFHD1, EHHADH, ELAC2, EPHX2, ETFDH, ETHE1, EXOG, FAHD1, FASTK, FASTKD1, FASTKD4, FECH, FIS1, FOXRED1, GATC, GATD3, GCDH, GCSH, GFM1, GHITM, GLDC, GLRX5, GPAM, GPAT2, GPX4, GRHPR, GRPEL1, GSTK1, GTPBP10, GUF1, HADHB, HAGH, HDHD3, HIBCH, HSD17B4, HSD17B8, IMMT, IVD, KYAT3, LDHAL6B, LDHB, LDHD, LIG3, LIPT1, LONP1, LRPPRC, LYRM2, LYRM4, LYRM9, MAVS, MFN1, MGME1, MGST3, MIPEP, MIX23, MRM2, MRPL14, MRPL18, MRPL19, MRPL20, MRPL21, MRPL23, MRPL27, MRPL30, MRPL34, MRPL35, MRPL38, MRPL39, MRPL4, MRPL41, MRPL42, MRPL54, MRPL9, MRPS10, MRPS14, MRPS7, MRPS9, MRS2, MTERF4, MTFR1L, MTG1, MTG2, MTHFS, MTIF2, MTIF3, MTO1, MTRES1, MTRF1, MTRF1L, MTX2, MUL1, NAGS, NARS2, NAXE, NDUFA10, NDUFA11, NDUFA3, NDUFA6, NDUFAF1, NDUFAF4, NDUFAF5, NDUFAF8, NDUFB1, NDUFS5, NDUFV1, NDUFV3, NEU4, NIPSNAP1, NIPSNAP2, NIPSNAP3A, NIT1, NIT2, NME4, NME6, NMNAT3, NSUN2, NUDT13, NUDT2, OCIAD1, OGDHL, OMA1, OPA1, OXCT2, OXLD1, PAM16, PARK7, PARS2, PCBD2, PCCB, PDF, PDHB, PDHX, PDK1, PDK2, PHYH, PITRM1, PLGRKT, PPA2, PRELID1, PRELID3A, PTCD1, PTRH1, PXMP4, QRSL1, RAB24, RBFA, RDH13, RHOT1, RIDA, RMDN1, RPIA, SAMM50, SARDH, SARS2, SCO2, SDHC, SDSL, SERHL2, SETD9, SFXN2, SFXN4, SIRT4, SLC25A18, SLC25A23, SLC25A26, SLC25A27, SLC25A34, SLC25A39, SLC25A41, SLC25A44, SLC25A48, SLC25A51, SLC30A9, SMDT1, SMIM20, SMIM8, SNAP29, SPATA20, SPHK2, STX17, STYXL1, SUCLA2, SUCLG2, SUOX, SURF1, SYNJ2BP, TAMM41, TARS2, TDRKH, TFAM, THEM4, TIMM10, TIMM10B, TIMM44, TK2, TMEM126B, TMEM143, TMEM65, TOMM6, TOMM7, TRAP1, TRIT1, TRMT61B, TRNT1, TUFM, VARS2, WARS2, XPNPEP3, YBEY
Column: Table1.xlsx-bph_gtex_prostate-Unnamed_2

Genes (135): ABHD10, ACAA1, ACADM, ACADSB, ACADVL, ACAT1, ACOT13, ACP6, ACSF2, AKR7A2, ALDH2, ALDH5A1, ALDH6A1, APEX1, ARF5, BCAT2, BCL2, BCL2L2, BID, BOLA1, BOLA3, BPHL, CASP3, CAT, CBR3, CHCHD10, CKMT1A, CKMT2, COMT, CPOX, CRAT, CROT, CRYZ, DARS2, DBI, DCXR, DECR1, DLD, DNAJC30, DTYMK, DUT, ECH1, ECHS1, ECI1, ECI2, ETFA, FABP1, FAHD1, FASN, FH, FHIT, FIS1, GATD3, GATM, GFER, GLRX2, GPX1, GRHPR, GRPEL1, GSR, GSTZ1, GUK1, HADH, HAGH, HDHD3, HEBP1, HIBCH, HINT1, HMGCS2, HSD17B8, HTATIP2, IDI1, ISCU, IVD, KYAT3, LAP3, LDHB, LYPLAL1, MCCD1, MCEE, MCL1, MDH2, MLYCD, MMAB, MPST, MTHFD2, MTHFS, MTIF3, MTPAP, MTRF1L, MUL1, NAXE, NBR1, NFU1, NIT2, NME4, NT5DC3, NT5M, NUDT2, NUDT5, NUDT9, PAICS, PARK7, PCBD2, PDHX, PDK1, PNPO, PPA2, PPIF, PRDX3, PRDX6, PRKACA, PRXL2A, PTGES2, PTGR3, PUS1, QDPR, REXO2, RFK, RIDA, RMDN1, RPIA, RTN4IP1, SARS2, SCO1, SCO2, SDSL, SHMT2, SNAP29, SPATA20, SPHK2, THG1L, TMEM70, TSTD1, UQCRB
Column: Table1.xlsx-bph_pqlt-Unnamed_2

Genes (705): AADAT, AASS, ABAT, ABCB10, ABCB6, ABCB8, ABCD2, ABCD3, ABHD10, ABHD11, ACACA, ACACB, ACAD8, ACAD9, ACADM, ACADS, ACADSB, ACADVL, ACAT1, ACCS, ACLY, ACOT11, ACOT13, ACOT2, ACOT7, ACP6, ACSF2, ACSF3, ACSL1, ACSL6, ACSM1, ACSM3, ACSM5, ACSS1, ACSS3, ADCK1, ADCK2, ADCK5, ADCY10, ADHFE1, AGK, AGMAT, AGPAT4, AGPAT5, AGXT, AGXT2, AIFM2, AIFM3, AK3, AK4, AKAP1, AKAP10, AKR1B10, AKR7A2, ALAS1, ALDH18A1, ALDH1B1, ALDH1L1, ALDH1L2, ALDH2, ALDH3A2, ALDH4A1, ALDH5A1, ALDH6A1, ALDH7A1, ALDH9A1, ALKBH7, AMACR, AMT, ARF5, ARG2, ASPNAT, ATAD1, ATAD3A, ATAD3B, ATPAF1, AURKAIP1, BAK1, BAX, BBC3, BCAT2, BCKDHA, BCKDHB, BCKDK, BCL2, BCL2A1, BCL2L1, BCL2L10, BCL2L11, BCO2, BDH1, BIK, BLOC1S1, BNIP3, BNIP3L, BOK, BOLA1, BOLA3, C1QBP, C2orf69, C5orf63, C6orf136, C8orf82, CA5A, CARS2, CASP3, CASP8, CASP9, CAT, CBR3, CBR4, CCDC127, CCDC51, CCDC90B, CEP89, CHCHD1, CHCHD2, CHCHD3, CHCHD4, CHCHD5, CHCHD6, CHPT1, CISD1, CISD3, CKMT2, CLPB, CLPP, CLYBL, CMC1, CMPK2, COASY, COMT, COMTD1, COQ10A, COQ2, COQ3, COQ5, COQ6, COQ7, COQ9, COX10, COX11, COX15, COX16, COX17, COX19, COX4I1, COX4I2, COX5A, COX6A2, COX6B2, COX7A1, COX7A2, COX7A2L, COX7B2, COX8C, COXFA4, CPOX, CPT1A, CPT1B, CPT1C, CPT2, CRAT, CRLS1, CROT, CRYZ, CS, CYB5B, CYB5R3, CYC1, CYP11A1, CYP11B1, CYP11B2, CYP24A1, CYP27A1, D2HGDH, DARS2, DBI, DCAKD, DCXR, DECR1, DGUOK, DHODH, DHRS1, DHRS2, DHRS4, DHRS7B, DHX30, DLAT, DLD, DMGDH, DMPK, DNA2, DNAJC11, DNAJC15, DNAJC19, DNAJC30, DNAJC4, DNLZ, DNM1L, ECH1, ECHDC1, ECHDC2, ECHDC3, ECHS1, ECI1, ECI2, ECSIT, EFHD1, ELAC2, ENDOG, EPHX2, ETFA, ETFB, ETHE1, EXD2, EXOG, FABP1, FAHD1, FAM162A, FARS2, FASN, FASTK, FASTKD4, FASTKD5, FBXL4, FDX1, FECH, FHIT, FIS1, FKBP10, FKBP8, FLAD1, FPGS, FTH1, FTMT, FXN, GADD45GIP1, GATM, GCAT, GCDH, GDAP1, GFM1, GHITM, GLDC, GLOD4, GLRX2, GLRX5, GLS, GLS2, GLYAT, GOLPH3, GOT2, GPAM, GPD2, GPT2, GPX1, GPX4, GRHPR, GRPEL1, GRPEL2, GSR, GTPBP10, GTPBP3, GUF1, GUK1, HADH, HADHA, HADHB, HAGH, HAO2, HDHD3, HEBP1, HIBADH, HINT1, HINT3, HMGCL, HMGCS2, HPDL, HSD17B4, HSD17B8, HSDL1, HSPA9, HTATIP2, HTRA2, IBA57, IDE, IDH2, IDH3A, IDH3B, IDI1, IFI27, IMMT, ISCA1, ISCA2, ISCU, ISOC2, IVD, L2HGDH, LACTB, LAP3, LARS2, LDHAL6B, LDHB, LDHD, LETM1, LETM2, LETMD1, LIAS, LIG3, LIPT2, LONP1, LRPPRC, LYPLAL1, LYRM1, LYRM2, LYRM4, LYRM7, MACROD1, MCAT, MCCC1, MCCC2, MCCD1, MCL1, MCU, MDH2, ME2, ME3, METAP1D, METTL17, METTL4, METTL5, METTL8, MFN2, MGST1, MGST3, MIMS1, MIMS2, MISO1, MLYCD, MMAB, MMADHC, MOCS1, MPV17, MPV17L2, MRM1, MRPL1, MRPL10, MRPL13, MRPL15, MRPL16, MRPL17, MRPL18, MRPL19, MRPL20, MRPL21, MRPL23, MRPL24, MRPL27, MRPL28, MRPL32, MRPL33, MRPL34, MRPL36, MRPL37, MRPL38, MRPL4, MRPL40, MRPL41, MRPL42, MRPL43, MRPL44, MRPL46, MRPL47, MRPL48, MRPL51, MRPL52, MRPL54, MRPL55, MRPL9, MRPS10, MRPS11, MRPS14, MRPS15, MRPS17, MRPS18A, MRPS18B, MRPS2, MRPS21, MRPS23, MRPS24, MRPS25, MRPS26, MRPS27, MRPS33, MRPS35, MRPS5, MRPS6, MRPS9, MRRF, MRS2, MSRA, MSRB2, MSRB3, MTCH1, MTFMT, MTFP1, MTFR1, MTG1, MTHFD1L, MTHFD2, MTHFS, MTIF2, MTIF3, MTO1, MTPAP, MTRFR, MTX2, MUL1, NAGS, NARS2, NBR1, NDUFA10, NDUFA11, NDUFA12, NDUFA13, NDUFA2, NDUFA5, NDUFA6, NDUFA7, NDUFA9, NDUFAF1, NDUFAF4, NDUFB1, NDUFB2, NDUFB4, NDUFB6, NDUFB9, NDUFC1, NDUFC2, NDUFS2, NDUFS3, NDUFS5, NDUFS6, NDUFS7, NDUFS8, NDUFV2, NDUFV3, NEU4, NFU1, NIF3L1, NIPSNAP1, NIPSNAP3A, NIPSNAP3B, NIT1, NIT2, NLN, NLRX1, NME3, NME4, NME6, NMNAT3, NNT, NOA1, NSUN2, NSUN4, NT5DC2, NT5DC3, NT5M, NTHL1, NUDT13, NUDT19, NUDT8, OAT, OCIAD2, OGDH, OGDHL, OGG1, OMA1, OPA1, OPA3, OSBPL1A, OXA1L, OXCT1, OXCT2, OXNAD1, OXR1, PAM16, PANK2, PARK7, PARL, PARS2, PC, PCBD2, PCCA, PCK2, PDE12, PDE2A, PDF, PDHA2, PDHB, PDHX, PDK1, PDK2, PDK4, PDP1, PDP2, PDSS1, PDSS2, PET117, PGAM5, PGS1, PHB1, PHYH, PICK1, PIF1, PINK1, PISD, PITRM1, PLD6, PLSCR3, PMAIP1, PMPCA, PMPCB, PNKD, PNPT1, POLDIP2, POLG, POLG2, POLRMT, PPA2, PPIF, PPM1K, PPOX, PPTC7, PRDX2, PRDX3, PRDX5, PRELID1, PRELID2, PREPL, PRODH, PRSS35, PTCD1, PTCD2, PTGR3, PTRH1, PUS1, PXMP4, PYCR2, QDPR, QTRT1, RAB24, RARS2, RBFA, RDH13, RDH14, REXO2, RFK, RHOT1, RHOT2, RMND1, RNASEH1, RPIA, RPUSD3, RPUSD4, RSAD1, RTN4IP1, SAMM50, SARDH, SARS2, SCO2, SCP2, SDHA, SDHAF1, SDHAF2, SDHB, SDHC, SDHD, SDR39U1, SDSL, SERHL2, SFXN1, SFXN2, SFXN4, SFXN5, SHMT2, SIRT3, SIRT4, SIRT5, SLC25A1, SLC25A10, SLC25A13, SLC25A15, SLC25A16, SLC25A18, SLC25A19, SLC25A21, SLC25A23, SLC25A24, SLC25A25, SLC25A26, SLC25A27, SLC25A28, SLC25A29, SLC25A30, SLC25A33, SLC25A34, SLC25A36, SLC25A37, SLC25A38, SLC25A39, SLC25A4, SLC25A40, SLC25A41, SLC25A42, SLC25A44, SLC25A45, SLC25A46, SLC25A47, SLC25A48, SLC30A9, SNAP29, SND1, SOD2, SPATA19, SPATA20, SPG7, SPHK2, SPHKAP, SPIRE1, SPR, SPRYD4, SPTLC2, STARD7, STOM, STX17, STYXL1, SUCLA2, SUCLG1, SUCLG2, SUOX, SURF1, TAMM41, TARS2, TDRKH, TEFM, TFAM, TFB1M, THEM4, THEM5, THG1L, THNSL1, TIMCC, TIMM10, TIMM13, TIMM17A, TIMM22, TIMM44, TIMM50, TIMMDC1, TK2, TMEM11, TMEM177, TMEM186, TMEM65, TMEM70, TOMM20, TOMM34, TOMM40L, TOMM5, TOMM6, TOMM7, TOP1MT, TRAP1, TRIAP1, TRIT1, TRMT1, TRMT61B, TRMU, TRNT1, TRUB2, TSFM, TSPO, TST, TSTD1, TTC19, TXN2, TXNRD1, TXNRD2, UCP1, UCP2, UCP3, UQCC4, UQCR10, UQCR11, UQCRB, UQCRFS1, UQCRH, UQCRQ, VARS2, VDAC1, VPS13D, WARS2, YBEY
Column: Table1.xlsx-bph_mqtl-Unnamed_2; Table1.xlsx-prostatitis_mqtl-Unnamed_2

Genes (964): AARS2, AASS, ABAT, ABCB10, ABCB6, ABCB8, ABCD2, ABCD3, ABHD10, ABHD11, ACAA1, ACAA2, ACACB, ACAD10, ACAD8, ACAD9, ACADM, ACADS, ACADSB, ACADVL, ACAT1, ACCS, ACLY, ACO2, ACOT11, ACOT13, ACOT2, ACOT7, ACP6, ACSF2, ACSF3, ACSL1, ACSL6, ACSM1, ACSM3, ACSS1, ACSS3, ADCK1, ADCK2, ADCK5, ADCY10, ADHFE1, AFG1L, AFG3L2, AGK, AGMAT, AGPAT4, AGPAT5, AHCYL1, AIFM2, AIFM3, AK2, AK3, AK4, AKAP1, AKAP10, AKR7A2, ALAS1, ALDH18A1, ALDH1B1, ALDH1L2, ALDH2, ALDH3A2, ALDH4A1, ALDH5A1, ALDH6A1, ALDH7A1, ALDH9A1, ALKBH1, ALKBH7, AMACR, AMT, ANGEL2, ANTKMT, APEX1, ARF5, ARG2, ARL2, ARMC10, ASPNAT, ATAD1, ATAD3A, ATAD3B, ATP23, ATP5F1A, ATP5F1B, ATP5F1C, ATP5F1D, ATP5F1E, ATP5IF1, ATP5MC1, ATP5MC2, ATP5MC3, ATP5ME, ATP5MF, ATP5MG, ATP5MJ, ATP5MK, ATP5PB, ATP5PD, ATP5PO, ATPAF1, ATPAF2, ATPSCKMT, AUH, AURKAIP1, BAD, BAK1, BAX, BBC3, BCAT2, BCKDHA, BCKDHB, BCKDK, BCL2, BCL2A1, BCL2L1, BCL2L11, BCL2L13, BCL2L2, BCO2, BCS1L, BDH1, BID, BIK, BLOC1S1, BNIP3, BNIP3L, BOK, BOLA1, BOLA3, BPHL, C15orf61, C1QBP, C2orf69, C5orf63, C6orf136, C8orf82, CARS2, CASP3, CASP8, CASP9, CAT, CBR3, CBR4, CCDC127, CCDC90B, CDK5RAP1, CEP89, CHCHD1, CHCHD10, CHCHD2, CHCHD3, CHCHD4, CHCHD5, CHCHD6, CHCHD7, CHDH, CHPT1, CISD1, CKMT2, CLPB, CLPP, CLPX, CLYBL, CMC1, CMC2, CMPK2, COA1, COA3, COA4, COA5, COA6, COA7, COA8, COASY, COMT, COMTD1, COQ10A, COQ10B, COQ2, COQ3, COQ4, COQ5, COQ6, COQ7, COQ8A, COQ8B, COQ9, COX10, COX11, COX14, COX15, COX16, COX17, COX18, COX19, COX20, COX4I1, COX5A, COX6A1, COX6B1, COX6B2, COX6C, COX7A2, COX7A2L, COX8A, COXFA4, CPOX, CPT1A, CPT1B, CPT1C, CPT2, CRAT, CRLS1, CROT, CRY1, CRYZ, CSKMT, CYB5B, CYB5R3, CYC1, CYCS, CYP11A1, CYP24A1, CYP27A1, CYP27B1, D2HGDH, DAP3, DARS2, DBI, DBT, DCAKD, DCXR, DDX28, DECR1, DELE1, DGLUCY, DGUOK, DHODH, DHRS1, DHRS4, DHRS7B, DHTKD1, DHX30, DIABLO, DLAT, DLD, DLST, DMAC1, DMAC2, DMAC2L, DMPK, DNA2, DNAJA3, DNAJC11, DNAJC15, DNAJC19, DNAJC28, DNAJC30, DNAJC4, DNLZ, DNM1L, DTYMK, DUS2, DUT, EARS2, ECH1, ECHDC1, ECHDC2, ECHDC3, ECHS1, ECI1, ECI2, ECSIT, EFHD1, EHHADH, ELAC2, ENDOG, EPHX2, ERAL1, ETFA, ETFB, ETFBKMT, ETFDH, ETFRF1, ETHE1, EXD2, EXOG, FAHD1, FAHD2A, FAM162A, FAM185A, FARS2, FASN, FASTK, FASTKD1, FASTKD2, FASTKD3, FASTKD4, FASTKD5, FBXL4, FDPS, FDX1, FDXR, FECH, FHIT, FIS1, FMC1, FOXRED1, FPGS, FTH1, FXN, GARS1, GATB, GATC, GATD3, GATM, GCAT, GCDH, GDAP1, GFER, GFM1, GFM2, GHITM, GLDC, GLOD4, GLRX2, GLRX5, GLS, GLS2, GLUD1, GLYCTK, GOLPH3, GOT2, GPAM, GPAT2, GPD2, GPT2, GPX1, GPX4, GRHPR, GRPEL1, GRPEL2, GRSF1, GSR, GSTK1, GSTZ1, GTPBP10, GTPBP3, GUF1, GUK1, HADH, HADHA, HADHB, HAGH, HARS2, HDHD3, HDHD5, HEBP1, HEMK1, HIBADH, HIBCH, HIGD1A, HIGD2A, HINT1, HINT2, HINT3, HMGCL, HSCB, HSD17B4, HSD17B8, HSDL1, HSDL2, HSPA9, HSPE1, HTATIP2, HTRA2, IARS2, IBA57, IDE, IDH2, IDH3A, IDH3B, IDI1, IFI27, IMMP2L, IMMT, ISCA1, ISCA2, ISCU, ISOC2, IVD, KARS1, KGD4, KMO, KYAT3, L2HGDH, LACTB, LACTB2, LAP3, LARS2, LDHB, LDHD, LETM2, LETMD1, LIAS, LIG3, LIPT1, LIPT2, LONP1, LRPPRC, LYPLA1, LYPLAL1, LYRM1, LYRM2, LYRM4, LYRM7, LYRM9, MACROD1, MAIP1, MALSU1, MARCHF5, MARS2, MAVS, MCCC1, MCCC2, MCEE, MCL1, MCRIP2, MCU, MCUB, MCUR1, MDH2, ME2, ME3, MECR, METAP1D, METTL15, METTL17, METTL4, METTL5, METTL8, MFF, MFN1, MFN2, MGME1, MGST1, MGST3, MICOS10, MICOS13, MICU1, MICU2, MICU3, MIEF1, MIEF2, MIGA2, MIMS1, MIMS2, MIPEP, MISO1, MIX23, MLYCD, MMAA, MMAB, MMADHC, MMUT, MOCS1, MPC1, MPC2, MPST, MPV17, MPV17L2, MRM2, MRM3, MRPL1, MRPL10, MRPL11, MRPL12, MRPL13, MRPL14, MRPL15, MRPL16, MRPL17, MRPL18, MRPL19, MRPL2, MRPL20, MRPL21, MRPL22, MRPL23, MRPL24, MRPL27, MRPL28, MRPL32, MRPL33, MRPL34, MRPL35, MRPL36, MRPL37, MRPL38, MRPL39, MRPL4, MRPL40, MRPL41, MRPL42, MRPL43, MRPL44, MRPL46, MRPL47, MRPL48, MRPL49, MRPL50, MRPL51, MRPL52, MRPL53, MRPL54, MRPL55, MRPL57, MRPL58, MRPL9, MRPS10, MRPS11, MRPS12, MRPS14, MRPS15, MRPS16, MRPS17, MRPS18A, MRPS18B, MRPS18C, MRPS2, MRPS22, MRPS23, MRPS24, MRPS25, MRPS26, MRPS30, MRPS31, MRPS33, MRPS34, MRPS35, MRPS6, MRPS7, MRPS9, MRS2, MSRA, MSRB2, MSRB3, MTARC1, MTARC2, MTCH1, MTCH2, MTERF1, MTERF2, MTERF3, MTERF4, MTFMT, MTFP1, MTFR1, MTFR1L, MTG1, MTG2, MTHFD1L, MTHFD2, MTHFD2L, MTHFS, MTIF2, MTIF3, MTO1, MTPAP, MTRES1, MTRF1, MTRF1L, MTRFR, MTX1, MTX2, MTX3, MUL1, MUTYH, NADK2, NAGS, NARS2, NAXD, NAXE, NBR1, NDUFA10, NDUFA11, NDUFA12, NDUFA13, NDUFA2, NDUFA3, NDUFA5, NDUFA6, NDUFA7, NDUFA8, NDUFA9, NDUFAB1, NDUFAF1, NDUFAF2, NDUFAF3, NDUFAF4, NDUFAF5, NDUFAF6, NDUFAF7, NDUFAF8, NDUFB1, NDUFB10, NDUFB2, NDUFB3, NDUFB5, NDUFB6, NDUFB7, NDUFB8, NDUFB9, NDUFC1, NDUFC2, NDUFS1, NDUFS2, NDUFS4, NDUFS5, NDUFS6, NDUFS7, NDUFS8, NDUFV1, NDUFV2, NDUFV3, NFU1, NGRN, NIF3L1, NIPSNAP1, NIPSNAP2, NIPSNAP3A, NIPSNAP3B, NIT1, NIT2, NLN, NLRX1, NME3, NME4, NME6, NMNAT3, NNT, NOA1, NOCT, NRDC, NSUN2, NSUN3, NSUN4, NT5DC2, NT5DC3, NT5M, NTHL1, NUBPL, NUDT13, NUDT19, NUDT2, NUDT5, NUDT6, NUDT8, NUDT9, OAT, OCIAD1, OCIAD2, OGDH, OGG1, OMA1, OPA1, OPA3, OSBPL1A, OSGEPL1, OXA1L, OXCT1, OXCT2, OXLD1, OXNAD1, OXR1, OXSM, PAICS, PAM16, PANK2, PARK7, PARL, PARS2, PCBD2, PCCA, PCCB, PCK2, PDE12, PDE2A, PDF, PDHB, PDHX, PDK1, PDK2, PDK4, PDP1, PDPR, PDSS1, PDSS2, PET100, PGAM5, PGS1, PHB1, PHYH, PICK1, PIF1, PIGBOS1, PINK1, PISD, PITRM1, PLD6, PLGRKT, PLPBP, PLSCR3, PMAIP1, PMPCA, PMPCB, PNKD, PNPLA8, PNPO, PNPT1, POLB, POLDIP2, POLG, POLG2, POLRMT, PPA2, PPIF, PPM1K, PPOX, PPTC7, PRDX2, PRDX3, PRDX5, PRDX6, PRELID1, PRELID2, PRELID3A, PRELID3B, PREPL, PRIMPOL, PRKACA, PRSS35, PRXL2A, PTCD1, PTCD2, PTCD3, PTGES2, PTGR3, PTPMT1, PTRH2, PUS1, PUSL1, PXMP2, PXMP4, PYCR2, QDPR, QRSL1, QTRT1, RAB24, RAB5IF, RARS2, RBFA, RDH13, RDH14, RECQL4, REXO2, RFK, RHOT1, RHOT2, RIDA, RMDN1, RMDN3, RMND1, RNASEH1, ROMO1, RPIA, RPUSD3, RPUSD4, RSAD1, RTL10, RTN4IP1, SAMM50, SARDH, SARS2, SCO1, SCP2, SDHA, SDHAF1, SDHAF2, SDHAF3, SDHAF4, SDHB, SDHC, SDR39U1, SDSL, SELENOO, SEPTIN4, SERAC1, SERHL2, SETD9, SFXN1, SFXN2, SFXN3, SFXN4, SFXN5, SHMT2, SIRT3, SIRT4, SIRT5, SLC25A1, SLC25A10, SLC25A11, SLC25A12, SLC25A13, SLC25A15, SLC25A16, SLC25A19, SLC25A22, SLC25A23, SLC25A24, SLC25A25, SLC25A26, SLC25A27, SLC25A28, SLC25A29, SLC25A3, SLC25A30, SLC25A32, SLC25A34, SLC25A35, SLC25A36, SLC25A37, SLC25A38, SLC25A39, SLC25A4, SLC25A40, SLC25A41, SLC25A42, SLC25A44, SLC25A45, SLC25A46, SLC25A51, SLC30A9, SLC8B1, SLIRP, SMDT1, SMIM20, SMIM8, SNAP29, SND1, SOD1, SPATA20, SPG7, SPHK2, SPIRE1, SPRYD4, SPTLC2, SQOR, SSBP1, STARD7, STOM, STOML2, STX17, STYXL1, SUCLA2, SUCLG1, SUCLG2, SUGCT, SUOX, SUPV3L1, SURF1, SYNJ2BP, TAMM41, TARS2, TCAIM, TDRKH, TEFM, TFAM, TFB1M, TFB2M, THEM4, THEM5, THG1L, THNSL1, TIMCC, TIMM10, TIMM10B, TIMM13, TIMM17A, TIMM21, TIMM22, TIMM29, TIMM44, TIMM50, TIMM9, TIMMDC1, TK2, TMEM11, TMEM126B, TMEM143, TMEM14C, TMEM177, TMEM186, TMEM205, TMEM65, TMEM70, TOMM20, TOMM22, TOMM34, TOMM40, TOMM40L, TOMM5, TOMM7, TOMM70, TOP1MT, TOP3A, TRAP1, TRIAP1, TRIT1, TRMT1, TRMT10C, TRMT5, TRMT61B, TRMU, TRNT1, TSFM, TSPO, TST, TSTD1, TTC19, TUFM, TWNK, TXN2, TXNRD1, TXNRD2, UCP2, UCP3, UNG, UQCC1, UQCC2, UQCC3, UQCC4, UQCR10, UQCR11, UQCRB, UQCRC1, UQCRC2, UQCRFS1, UQCRH, UQCRQ, USP30, VARS2, VDAC1, VDAC2, VPS13D, VWA8, WARS2, XPNPEP3, YARS2, YBEY, YME1L1, YRDC
Column: Table1.xlsx-prostatitis_eqtlgen-Unnamed_1

Genes (965): AARS2, AASS, ABAT, ABCB10, ABCB6, ABCB8, ABCD2, ABCD3, ABHD10, ABHD11, ACAA1, ACAA2, ACACB, ACAD10, ACAD8, ACAD9, ACADM, ACADS, ACADSB, ACADVL, ACAT1, ACCS, ACLY, ACO2, ACOT11, ACOT13, ACOT2, ACOT7, ACP6, ACSF2, ACSF3, ACSL1, ACSL6, ACSM1, ACSM3, ACSS1, ACSS3, ADCK1, ADCK2, ADCK5, ADCY10, ADHFE1, AFG1L, AFG3L2, AGK, AGMAT, AGPAT4, AGPAT5, AHCYL1, AIFM2, AIFM3, AK2, AK3, AK4, AKAP1, AKAP10, AKR7A2, ALAS1, ALDH18A1, ALDH1B1, ALDH1L2, ALDH2, ALDH3A2, ALDH4A1, ALDH5A1, ALDH6A1, ALDH7A1, ALDH9A1, ALKBH1, ALKBH7, AMACR, AMT, ANGEL2, ANTKMT, APEX1, ARF5, ARG2, ARL2, ARMC10, ASPNAT, ATAD1, ATAD3A, ATAD3B, ATP23, ATP5F1A, ATP5F1B, ATP5F1C, ATP5F1D, ATP5F1E, ATP5IF1, ATP5MC1, ATP5MC2, ATP5MC3, ATP5ME, ATP5MF, ATP5MG, ATP5MJ, ATP5MK, ATP5PB, ATP5PD, ATP5PO, ATPAF1, ATPAF2, ATPSCKMT, AUH, AURKAIP1, BAD, BAK1, BAX, BBC3, BCAT2, BCKDHA, BCKDHB, BCKDK, BCL2, BCL2A1, BCL2L1, BCL2L11, BCL2L13, BCL2L2, BCO2, BCS1L, BDH1, BID, BIK, BLOC1S1, BNIP3, BNIP3L, BOK, BOLA1, BOLA3, BPHL, C15orf61, C1QBP, C2orf69, C5orf63, C6orf136, C8orf82, CARS2, CASP3, CASP8, CASP9, CAT, CBR3, CBR4, CCDC127, CCDC90B, CDK5RAP1, CEP89, CHCHD1, CHCHD10, CHCHD2, CHCHD3, CHCHD4, CHCHD5, CHCHD6, CHCHD7, CHDH, CHPT1, CISD1, CKMT2, CLPB, CLPP, CLPX, CLYBL, CMC1, CMC2, CMPK2, COA1, COA3, COA4, COA5, COA6, COA7, COA8, COASY, COMT, COMTD1, COQ10A, COQ10B, COQ2, COQ3, COQ4, COQ5, COQ6, COQ7, COQ8A, COQ8B, COQ9, COX10, COX11, COX14, COX15, COX16, COX17, COX18, COX19, COX20, COX4I1, COX5A, COX6A1, COX6B1, COX6B2, COX6C, COX7A2, COX7A2L, COX8A, COXFA4, CPOX, CPT1A, CPT1B, CPT1C, CPT2, CRAT, CRLS1, CROT, CRY1, CRYZ, CSKMT, CYB5B, CYB5R3, CYC1, CYCS, CYP11A1, CYP24A1, CYP27A1, CYP27B1, D2HGDH, DAP3, DARS2, DBI, DBT, DCAKD, DCXR, DDX28, DECR1, DELE1, DGLUCY, DGUOK, DHODH, DHRS1, DHRS4, DHRS7B, DHTKD1, DHX30, DIABLO, DLAT, DLD, DLST, DMAC1, DMAC2, DMAC2L, DMPK, DNA2, DNAJA3, DNAJC11, DNAJC15, DNAJC19, DNAJC28, DNAJC30, DNAJC4, DNLZ, DNM1L, DTYMK, DUS2, DUT, EARS2, ECH1, ECHDC1, ECHDC2, ECHDC3, ECHS1, ECI1, ECI2, ECSIT, EFHD1, EHHADH, ELAC2, ENDOG, EPHX2, ERAL1, ETFA, ETFB, ETFBKMT, ETFDH, ETFRF1, ETHE1, EXD2, EXOG, FAHD1, FAHD2A, FAM162A, FAM185A, FARS2, FASN, FASTK, FASTKD1, FASTKD2, FASTKD3, FASTKD4, FASTKD5, FBXL4, FDPS, FDX1, FDXR, FECH, FHIT, FIS1, FMC1, FOXRED1, FPGS, FTH1, FXN, GARS1, GATB, GATC, GATD3, GATM, GCAT, GCDH, GDAP1, GFER, GFM1, GFM2, GHITM, GLDC, GLOD4, GLRX2, GLRX5, GLS, GLS2, GLUD1, GLYCTK, GOLPH3, GOT2, GPAM, GPAT2, GPD2, GPT2, GPX1, GPX4, GRHPR, GRPEL1, GRPEL2, GRSF1, GSR, GSTK1, GSTZ1, GTPBP10, GTPBP3, GUF1, GUK1, HADH, HADHA, HADHB, HAGH, HARS2, HDHD3, HDHD5, HEBP1, HEMK1, HIBADH, HIBCH, HIGD1A, HIGD2A, HINT1, HINT2, HINT3, HMGCL, HSCB, HSD17B4, HSD17B8, HSDL1, HSDL2, HSPA9, HSPE1, HTATIP2, HTRA2, IARS2, IBA57, IDE, IDH2, IDH3A, IDH3B, IDI1, IFI27, IMMP2L, IMMT, ISCA1, ISCA2, ISCU, ISOC2, IVD, KARS1, KGD4, KMO, KYAT3, L2HGDH, LACTB, LACTB2, LAP3, LARS2, LDHB, LDHD, LETM2, LETMD1, LIAS, LIG3, LIPT1, LIPT2, LONP1, LRPPRC, LYPLA1, LYPLAL1, LYRM1, LYRM2, LYRM4, LYRM7, LYRM9, MACROD1, MAIP1, MALSU1, MARCHF5, MARS2, MAVS, MCCC1, MCCC2, MCEE, MCL1, MCRIP2, MCU, MCUB, MCUR1, MDH2, ME2, ME3, MECR, METAP1D, METTL15, METTL17, METTL4, METTL5, METTL8, MFF, MFN1, MFN2, MGME1, MGST1, MGST3, MICOS10, MICOS13, MICU1, MICU2, MICU3, MIEF1, MIEF2, MIGA2, MIMS1, MIMS2, MIPEP, MISO1, MIX23, MLYCD, MMAA, MMAB, MMADHC, MMUT, MOCS1, MPC1, MPC2, MPST, MPV17, MPV17L2, MRM2, MRM3, MRPL1, MRPL10, MRPL11, MRPL12, MRPL13, MRPL14, MRPL15, MRPL16, MRPL17, MRPL18, MRPL19, MRPL2, MRPL20, MRPL21, MRPL22, MRPL23, MRPL24, MRPL27, MRPL28, MRPL32, MRPL33, MRPL34, MRPL35, MRPL36, MRPL37, MRPL38, MRPL39, MRPL4, MRPL40, MRPL41, MRPL42, MRPL43, MRPL44, MRPL46, MRPL47, MRPL48, MRPL49, MRPL50, MRPL51, MRPL52, MRPL53, MRPL54, MRPL55, MRPL57, MRPL58, MRPL9, MRPS10, MRPS11, MRPS12, MRPS14, MRPS15, MRPS16, MRPS17, MRPS18A, MRPS18B, MRPS18C, MRPS2, MRPS22, MRPS23, MRPS24, MRPS25, MRPS26, MRPS30, MRPS31, MRPS33, MRPS34, MRPS35, MRPS6, MRPS7, MRPS9, MRS2, MSRA, MSRB2, MSRB3, MTARC1, MTARC2, MTCH1, MTCH2, MTERF1, MTERF2, MTERF3, MTERF4, MTFMT, MTFP1, MTFR1, MTFR1L, MTG1, MTG2, MTHFD1L, MTHFD2, MTHFD2L, MTHFS, MTIF2, MTIF3, MTO1, MTPAP, MTRES1, MTRF1, MTRF1L, MTRFR, MTX1, MTX2, MTX3, MUL1, MUTYH, NADK2, NAGS, NARS2, NAXD, NAXE, NBR1, NDUFA10, NDUFA11, NDUFA12, NDUFA13, NDUFA2, NDUFA3, NDUFA5, NDUFA6, NDUFA7, NDUFA8, NDUFA9, NDUFAB1, NDUFAF1, NDUFAF2, NDUFAF3, NDUFAF4, NDUFAF5, NDUFAF6, NDUFAF7, NDUFAF8, NDUFB1, NDUFB10, NDUFB2, NDUFB3, NDUFB5, NDUFB6, NDUFB7, NDUFB8, NDUFB9, NDUFC1, NDUFC2, NDUFS1, NDUFS2, NDUFS4, NDUFS5, NDUFS6, NDUFS7, NDUFS8, NDUFV1, NDUFV2, NDUFV3, NFU1, NGRN, NIF3L1, NIPSNAP1, NIPSNAP2, NIPSNAP3A, NIPSNAP3B, NIT1, NIT2, NLN, NLRX1, NME3, NME4, NME6, NMNAT3, NNT, NOA1, NOCT, NRDC, NSUN2, NSUN3, NSUN4, NT5DC2, NT5DC3, NT5M, NTHL1, NUBPL, NUDT13, NUDT19, NUDT2, NUDT5, NUDT6, NUDT8, NUDT9, OAT, OCIAD1, OCIAD2, OGDH, OGG1, OMA1, OPA1, OPA3, OSBPL1A, OSGEPL1, OXA1L, OXCT1, OXCT2, OXLD1, OXNAD1, OXR1, OXSM, PAICS, PAM16, PANK2, PARK7, PARL, PARS2, PCBD2, PCCA, PCCB, PCK2, PDE12, PDE2A, PDF, PDHB, PDHX, PDK1, PDK2, PDK4, PDP1, PDPR, PDSS1, PDSS2, PET100, PGAM5, PGS1, PHB1, PHYH, PICK1, PIF1, PIGBOS1, PINK1, PISD, PITRM1, PLD6, PLGRKT, PLPBP, PLSCR3, PMAIP1, PMPCA, PMPCB, PNKD, PNPLA8, PNPO, PNPT1, POLB, POLDIP2, POLG, POLG2, POLRMT, PPA2, PPIF, PPM1K, PPOX, PPTC7, PRDX2, PRDX3, PRDX5, PRDX6, PRELID1, PRELID2, PRELID3A, PRELID3B, PREPL, PRIMPOL, PRKACA, PRSS35, PRXL2A, PTCD1, PTCD2, PTCD3, PTGES2, PTGR3, PTPMT1, PTRH2, PUS1, PUSL1, PXMP2, PXMP4, PYCR2, QDPR, QRSL1, QTRT1, RAB24, RAB5IF, RARS2, RBFA, RDH13, RDH14, RECQL4, REXO2, RFK, RHOT1, RHOT2, RIDA, RMDN1, RMDN3, RMND1, RNASEH1, ROMO1, RPIA, RPUSD3, RPUSD4, RSAD1, RTL10, RTN4IP1, SAMM50, SARDH, SARS2, SCO1, SCP2, SDHA, SDHAF1, SDHAF2, SDHAF3, SDHAF4, SDHB, SDHC, SDR39U1, SDSL, SELENOO, SEPTIN4, SERAC1, SERHL2, SETD9, SFXN1, SFXN2, SFXN3, SFXN4, SFXN5, SHMT2, SIRT3, SIRT4, SIRT5, SLC25A1, SLC25A10, SLC25A11, SLC25A12, SLC25A13, SLC25A15, SLC25A16, SLC25A19, SLC25A22, SLC25A23, SLC25A24, SLC25A25, SLC25A26, SLC25A27, SLC25A28, SLC25A29, SLC25A3, SLC25A30, SLC25A32, SLC25A34, SLC25A35, SLC25A36, SLC25A37, SLC25A38, SLC25A39, SLC25A4, SLC25A40, SLC25A41, SLC25A42, SLC25A44, SLC25A45, SLC25A46, SLC25A51, SLC30A9, SLC8B1, SLIRP, SMDT1, SMIM20, SMIM8, SNAP29, SND1, SOD1, SOD2, SPATA20, SPG7, SPHK2, SPIRE1, SPRYD4, SPTLC2, SQOR, SSBP1, STARD7, STOM, STOML2, STX17, STYXL1, SUCLA2, SUCLG1, SUCLG2, SUGCT, SUOX, SUPV3L1, SURF1, SYNJ2BP, TAMM41, TARS2, TCAIM, TDRKH, TEFM, TFAM, TFB1M, TFB2M, THEM4, THEM5, THG1L, THNSL1, TIMCC, TIMM10, TIMM10B, TIMM13, TIMM17A, TIMM21, TIMM22, TIMM29, TIMM44, TIMM50, TIMM9, TIMMDC1, TK2, TMEM11, TMEM126B, TMEM143, TMEM14C, TMEM177, TMEM186, TMEM205, TMEM65, TMEM70, TOMM20, TOMM22, TOMM34, TOMM40, TOMM40L, TOMM5, TOMM7, TOMM70, TOP1MT, TOP3A, TRAP1, TRIAP1, TRIT1, TRMT1, TRMT10C, TRMT5, TRMT61B, TRMU, TRNT1, TSFM, TSPO, TST, TSTD1, TTC19, TUFM, TWNK, TXN2, TXNRD1, TXNRD2, UCP2, UCP3, UNG, UQCC1, UQCC2, UQCC3, UQCC4, UQCR10, UQCR11, UQCRB, UQCRC1, UQCRC2, UQCRFS1, UQCRH, UQCRQ, USP30, VARS2, VDAC1, VDAC2, VPS13D, VWA8, WARS2, XPNPEP3, YARS2, YBEY, YME1L1, YRDC
Column: Table1.xlsx-prostatitis_eqtlgen-TableS6

Genes (580): AASS, ABAT, ABCB8, ABCD3, ABHD10, ABHD11, ACAA2, ACACB, ACAD11, ACAD8, ACAD9, ACADM, ACADS, ACADSB, ACADVL, ACAT1, ACCS, ACOT2, ACOT7, ACP6, ACSF2, ACSF3, ACSL1, ACSL6, ACSM1, ACSS1, ACSS3, ADCK1, ADCK2, ADHFE1, AGK, AGPAT4, AIFM2, AIFM3, AK3, AKAP10, AKR7A2, ALDH18A1, ALDH2, ALDH3A2, ALDH4A1, ALDH5A1, ALDH7A1, ALDH9A1, ALKBH1, ALKBH7, AMACR, AMT, ANGEL2, ANTKMT, ARMC10, ATAD3A, ATAD3B, ATP23, ATP5F1A, ATP5F1C, ATP5F1D, ATP5IF1, ATP5MC1, ATP5MC3, ATP5MJ, ATP5PD, ATP5PO, ATPAF2, ATPSCKMT, AUH, BAK1, BAX, BBC3, BCAT2, BCKDHA, BCKDHB, BCKDK, BCL2L13, BCO2, BDH1, BLOC1S1, BOK, BOLA1, C1QBP, C2orf69, C5orf63, C8orf82, CARS2, CASP3, CASP8, CASP9, CAT, CBR3, CBR4, CCDC127, CHCHD2, CHCHD3, CHCHD5, CHCHD7, CHPT1, CISD1, CLPB, CLPP, CLYBL, COA1, COA5, COA6, COASY, COMT, COMTD1, COQ2, COQ4, COQ5, COQ6, COQ7, COQ8A, COQ8B, COX11, COX14, COX16, COX4I1, COX6B1, COX6B2, COX8A, COXFA4L3, CPT1B, CPT1C, CRAT, CRLS1, CRYZ, CYB5B, CYB5R3, CYP27A1, D2HGDH, DCAKD, DCXR, DECR1, DELE1, DGLUCY, DGUOK, DHRS1, DHRS4, DHTKD1, DLD, DMAC2, DMPK, DNA2, DNAJC15, DNLZ, DUS2, DUT, EARS2, ECH1, ECHDC1, ECHDC2, ECHDC3, ECI1, ECI2, EHHADH, ELAC2, ENDOG, EPHX2, ERAL1, ETFA, ETFB, ETFBKMT, ETFDH, ETFRF1, ETHE1, FAHD1, FAM185A, FARS2, FASN, FASTK, FASTKD1, FASTKD2, FASTKD3, FASTKD4, FBXL4, FDX1, FDXR, FECH, FH, FIS1, FOXRED1, FPGS, GATB, GATC, GATD3, GATM, GCAT, GCDH, GCSH, GFER, GFM1, GHITM, GLDC, GLOD4, GLRX2, GLRX5, GLS, GLUD1, GLYCTK, GOLPH3, GOT2, GPAT2, GPD2, GPX4, GRHPR, GRPEL1, GSTK1, GSTZ1, GTPBP10, GTPBP3, GUF1, HADH, HADHB, HAGH, HDHD3, HDHD5, HEBP1, HEMK1, HIBADH, HIBCH, HIGD1A, HIGD2A, HINT1, HMGCL, HSD17B4, HSD17B8, HSDL1, HSDL2, HTATIP2, HTRA2, IARS2, IBA57, IMMP2L, IMMT, ISCA1, ISCA2, ISCU, IVD, KGD4, KMO, KYAT3, LACTB, LACTB2, LAP3, LARS2, LETMD1, LIAS, LIG3, LIPT1, LONP1, LRPPRC, LYPLAL1, LYRM4, LYRM7, LYRM9, MAIP1, MAVS, MCAT, MCCC1, MCL1, MCUR1, ME2, ME3, MECR, METAP1D, METTL17, METTL4, METTL8, MFF, MFN1, MFN2, MGME1, MGST3, MICOS10, MICU1, MICU2, MIEF2, MIGA2, MIMS2, MLYCD, MMAB, MMUT, MOCS1, MPC1, MPV17L, MPV17L2, MRM2, MRPL1, MRPL10, MRPL12, MRPL14, MRPL15, MRPL18, MRPL19, MRPL20, MRPL21, MRPL23, MRPL28, MRPL3, MRPL30, MRPL34, MRPL36, MRPL38, MRPL39, MRPL4, MRPL40, MRPL41, MRPL42, MRPL43, MRPL44, MRPL48, MRPL50, MRPL51, MRPL52, MRPL54, MRPL57, MRPS10, MRPS15, MRPS16, MRPS26, MRPS6, MRPS7, MRPS9, MRS2, MSRA, MSRB2, MTARC1, MTARC2, MTERF2, MTERF4, MTFMT, MTFP1, MTFR1, MTG1, MTG2, MTHFD2, MTHFS, MTIF2, MTIF3, MTO1, MTPAP, MTRF1L, MTRFR, MTX1, MUL1, MUTYH, NADK2, NAGS, NARS2, NAXD, NAXE, NBR1, NDUFA10, NDUFA11, NDUFA12, NDUFA13, NDUFA2, NDUFA3, NDUFA6, NDUFA7, NDUFA9, NDUFAF1, NDUFAF5, NDUFAF7, NDUFAF8, NDUFB1, NDUFB10, NDUFB2, NDUFB8, NDUFB9, NDUFC2, NDUFS2, NDUFS4, NDUFS5, NDUFS8, NDUFV2, NDUFV3, NEU4, NIPSNAP1, NIPSNAP3A, NIT1, NLN, NME4, NME6, NMNAT3, NNT, NOA1, NOCT, NRDC, NSUN2, NSUN4, NT5DC2, NT5DC3, NT5M, NUDT13, NUDT2, NUDT5, NUDT9, OAT, OCIAD1, OGDH, OGG1, OMA1, OPA1, OPA3, OSGEPL1, OXLD1, OXNAD1, PAM16, PARK7, PARL, PARS2, PCCA, PCCB, PCK2, PDE2A, PDF, PDHB, PDK1, PDK2, PDPR, PDSS1, PET100, PGS1, PHYH, PICK1, PIF1, PIGBOS1, PISD, PITRM1, PLD6, PLGRKT, PLPBP, PLSCR3, PMAIP1, PNKD, POLDIP2, POLG2, POLRMT, PPA2, PPIF, PRDX2, PRDX3, PRDX5, PRDX6, PRELID1, PRELID3A, PRKACA, PRORP, PRXL2A, PTGR3, PUSL1, PYCR1, PYCR2, QDPR, QRSL1, RAB24, RBFA, RDH13, RECQL4, RHOT1, RIDA, RMDN1, RMND1, RPIA, RPUSD3, RTL10, RTN4IP1, SAMM50, SARDH, SARS2, SCO1, SCP2, SDHA, SDHAF4, SDHC, SDR39U1, SDSL, SELENOO, SERAC1, SERHL2, SETD9, SFXN1, SFXN2, SFXN3, SFXN4, SIRT3, SIRT4, SLC25A1, SLC25A10, SLC25A11, SLC25A12, SLC25A13, SLC25A16, SLC25A19, SLC25A21, SLC25A23, SLC25A24, SLC25A25, SLC25A26, SLC25A29, SLC25A34, SLC25A35, SLC25A37, SLC25A38, SLC25A39, SLC25A40, SLC25A41, SLC25A45, SLC25A46, SLC25A51, SLC30A9, SLC8B1, SLIRP, SMDT1, SMIM20, SMIM8, SNAP29, SOD1, SPATA20, SPG7, SPHK2, SPIRE1, SPR, SPRYD4, SPTLC2, SQOR, STX17, STYXL1, SUCLG1, SUCLG2, SUOX, SUPV3L1, SURF1, TAMM41, TCAIM, TDRKH, TFAM, THEM4, TIMM10, TIMM10B, TIMM13, TIMM44, TIMMDC1, TK2, TMEM126B, TMEM14C, TMEM186, TMEM205, TMEM65, TOMM34, TOMM40L, TOMM6, TOMM7, TOP1MT, TOP3A, TRAP1, TRIT1, TRMT61B, TRMU, TRNT1, TSPO, TSTD1, TTC19, TUFM, TXN2, TXNRD1, TXNRD2, UCP2, UNG, UQCC1, USP30, VARS2, VDAC2, VWA8, WARS2, XPNPEP3, YBEY, YME1L1, YRDC
Column: Table1.xlsx-prostatitis_gtex_blood-TableS7

Paper: PMC12411192 (part 2 of 4)
